Gene lists read by software from the paper's tables and supplementary files (Rummagene). Names were converted to human gene symbols, whatever the organism studied; row order is not kept.

Genes (49): AKR1B15, AQP1, BGN, BMP5, C11orf86, C7, CAVIN2, CD248, CDH11, CFH, COL15A1, COL1A1, COL1A2, COL3A1, COL6A3, COL8A2, COLEC11, DES, DLK1, DSC3, FABP2, FBLN2, FREM1, GBP4, GGT5, GNB3, GNG2, HAPLN1, ISM2, ITGA4, ITGA8, KCNQ5, LAMC3, LRRC32, MFAP4, MMP2, PAPPA, PENK, PNMT, POSTN, RBP2, REN, SFRP1, SFRP5, SLC13A4, SLC26A3, TBX18, TFPI2, WT1
Column: 41419_2022_5158_MOESM12_ESM.docx-0-Gene_name
Caption: Supplementary Table 6

Genes (111): ABCC3, ABLIM3, ACSL5, ADAMTS14, ADH4, AGXT, AHNAK2, APOA4, APOA5, APOC3, ASB4, ASPA, ASS1, ATP12A, ATP2B2, B4GALNT2, BRINP1, C11orf86, C1QL2, C3, CACNA1G, CD22, CEACAM1, CHI3L1, CHRNA4, CLNK, COL22A1, COTL1, CPN2, CYP26A1, DNASE1L3, ELN, ETNPPL, F13B, G6PC1, GABBR2, GALNT18, GCGR, GLTPD2, GOLGA7B, GPR101, GRIA1, GRIK3, HAL, HAO2, HCAR3, HMX1, HR, INMT, ITIH1, ITIH3, KCNB1, KCNF1, KCNQ1, KNG1, LGR6, LIPC, LRRC15, LRTM2, MLXIPL, MT1E, MT1F, MT2A, MYBPC3, MYH4, MYH6, NEFL, NEFM, NKX1-2, NKX2-8, NLRC5, NMUR1, ORM1, PCK1, PCP4L1, PGLYRP2, PHF24, PHLDA2, PRODH2, PTGS1, RASAL3, RASD1, RBP2, REN, RHBG, SDS, SECTM1, SERPINA5, SH3RF3, SIM1, SLC10A1, SLC18A1, SLC22A6, SLC22A7, SLC2A7, SLC51A, SLC6A12, SLC6A3, SLC9A3, SORCS2, SPIB, STAR, SULT1A1, SULT1A2, SUSD3, TAC4, TBX1, TBX2, TKTL1, TRIM50, UTS2R
Column: 41419_2022_5158_MOESM10_ESM.docx-0-Gene_name
Caption: respectively (Figs. 5, 6). The most significantly altered genes are represented in Supplementary Tables **4**  Supplementary Table 4

Genes (153): AARD, ACP3, ADAM33, ADCY2, ADGRG2, ALX4, APCDD1, ART4, ATP8B3, BICDL2, BSPRY, CADPS, CAMK1D, CAMK1G, CCN4, CD300A, CDH3, CENPF, CHCHD2, CHL1, CHST6, CNTN3, COL21A1, COL3A1, COL6A3, DCN, DCX, DGKB, DIRAS3, DNAH8, DPP6, EPHA7, ERBB4, FAM181B, FGF14, FGF19, FIBIN, FOLH1, FOXF1, FSD1, FXYD6, GABRP, GLP1R, GRHL2, GRIK5, GRIN2A, GSTM5, HAND1, HAND2, HAS2, HHEX, HLA-DOA, IFITM1, IGFBP5, ISL1, KCNC3, KCND2, KCNMA1, KCNT2, KCNV1, KRT23, LGI4, LIX1, LOXL3, LRRC75A, LTBP4, MAB21L2, MISP, MMP10, MMP25, MS4A8, NDNF, NLRP2, NOL4, NPY5R, NT5E, NUP62CL, ONECUT2, ONECUT3, OTX2, PALMD, PCDH15, PCDHA6, PCDHGA10, PCLO, PDX1, PEG3, PLAT, PLEKHG4B, PLN, PNPO, PRR36, PRRT1B, PRRT4, PRRX1, PSG8, RGPD2, RGS1, RGS13, RIMBP2, SAPCD2, SCN2A, SCN9A, SDK1, SEMA3F, SERPINB13, SLC4A4, SLC6A16, SLFN13, SLIT1, SLITRK6, SMAD9, SMYD1, SPOCK3, ST8SIA3, SVEP1, SYK, SYNPR, TAFA2, TBX20, TFAP2B, TGFBI, TMEM132C, TMEM158, TNNI1, TNNT1, TOX, TRPC3, TSHZ2, TSHZ3, TYRP1, UCN3, UNC5D, VAT1L, VSIG1, VTCN1, VWA5B2, WFDC2, XIRP1, ZNF208, ZNF257, ZNF469, ZNF471, ZNF559, ZNF572, ZNF667, ZNF676, ZNF726, ZNF728, ZNF736, ZNF835, ZNF98, ZXDA
Column: 41419_2022_5158_MOESM11_ESM.docx-0-Gene_name
Caption: Supplementary Table 5

Genes (63): ABCG2, ACSL5, ADAMTS20, AFP, ALB, APOA1, APOA2, APOA5, APOC3, ASL, ASS1, BMP4, BMP5, BST2, CEBPA, CPS1, CREB3, CXCR4, CYP26A1, CYP3A5, FGF19, FOXA2, GAPDH, GCGR, GCKR, GLI2, GLP1R, HHEX, HNF1A, HNF1B, HNF4A, HOXA1, HOXB5, HOXC4, IFITM3, IGF1, IGFBP5, ISL1, ITGB4, LIPC, MT1E, MT1G, NODAL, OAS1, ONECUT1, ONECUT2, ONECUT3, PCK1, PDGFA, PROX1, PTPRN, RBP4, SERPINA1, SHH, SLC10A1, SLC16A3, SLC2A2, SLC38A11, SULT2A1, TBX3, TCF7L2, TTR, ZNF208
Column: 41419_2022_5158_MOESM9_ESM.docx-0-Gene_Name
Caption: GAPDH was used as a loading control (primer details are listed in Supplementary Table **3**)  Supplementary Table 3

Genes (52): ADAMTS16, ADCY1, AKR1C2, ANKRD33B, BCO1, CAMK2B, CDH7, CHAC1, CLDN18, CPN1, CTSE, CYP1A1, DNAH8, DNER, FAM162B, FAR2, FFAR4, FRZB, GABRA4, GADL1, GLP1R, GPR78, GPX2, GSG1, HEPACAM2, HOPX, HOXA1, KRT23, MFSD6L, MLPH, NR2E3, PAPPA2, PPEF1, PRIMA1, PRSS1, PSAPL1, PSAT1, PTPRT, RAB27B, RFX6, RIPOR2, SLC10A4, SLC16A12, SLC26A7, SLC5A5, SLC9A2, SPOCK2, SPTB, THSD4, UGT2B15, VWA2, WARS1
Column: 41419_2022_5158_MOESM13_ESM.docx-0-Gene_ID
Caption: respectively (Figs. 5, 6). The most significantly altered genes are represented in Supplementary Tables 4–**7**  Supplementary Table 7

Paper: PMC9381545
